Paper: PMC3617172 (part 4 of 4)
Source: Rummagene, which extracts columns of genes from supplementary tables. Genes are given as human symbols even where the study used another organism, and not in the table's order.

Column: pone.0060213.s016.docx-0-Gene_name
Caption: replicates and all the experiments were repeated twice. The primer sequences are enclosed in **Table S7**  The sequences of primers used in this study.(DOCX)  Click here for additional data file
Genes (15): ADGRG1 ANGPTL4 CCL2 CCL20 DCN GAPDH IFI44L IFIT1 IFIT3 IFITM1 ISG15 MEOX1 NRCAM SERPINE1 SPP1
